Paper: PMC12418390
Source: Rummagene, which extracts columns of genes from supplementary tables. Genes are given as human symbols even where the study used another organism, and not in the table's order.

Column: gkaf865_supplemental_file.pdf-3-Gene
Genes (25): PAICS, STMN1, COL3A1, MSMO1, COL1A2, FDFT1, RALA, RPL13, PRDX4, SPINK5, CASP14, ITGA6, KRTDAP, HSPH1, MOB1A, TMOD3, SBSN, ENAH, NHP2, DIAPH1, EFNB1, PI3, DMKN, NDRG1, NEFL

Column: gkaf865_supplemental_file.pdf-3-Gene_1
Genes (24): IMP4, SMC4, CASP4, MAST4, KCTD1, CTNND1, WNK1, PTP4A2, IGFL1, CYFIP1, CALML5, SPRR2D, CSNK1A1, SRP72, KLF6, HSP90AA1, EIF5, ZFP36L2, F3, PACS1, MTDH, PTHLH, PSMA7, NAP1L1
